Paper: PMC4653304 (part 3 of 3)
Source: Rummagene, which extracts columns of genes from supplementary tables. Genes are given as human symbols even where the study used another organism, and not in the table's order.

Column: DataSheet11.XLS-Suplement_12_mRNAs-GeneSymbol
Caption: (BL + LL), 25 mRNAs (15 up-regulated and 10 down-regulated) were differentially expressed (Supplement **12**)  Click here for additional data file
Genes (24): EEF2K, MT2A, TNNI2, RAB37, KRT6A, MFSD2A, ANGPTL4, ADGRB1, NNMT, EPHB6, MDFI, IL1B, TEF, IFITM3, ADAMTS4, SACK1D, MMP9, NR1D1, AKR1B10, GJB2, TOX2, PTX3, CD300E, KRT6C

Column: DataSheet2.XLS-Supplement_3_mRNAs-GeneSymbol
Caption: LL vs. CC, 1145 mRNAs (628 up-regulated and 517 down-regulated) were differentially expressed (Supplement **3**)  Click here for additional data file
Genes (1126): FHL2, SPI1, TMC6, PERP, ALDH3A2, NAAA, PGAP4, CD19, TUBB4B, PPP1R13L, SOWAHD, GIMAP2, MBOAT2, ARHGEF37, HOXA5, APOBEC3F, BSPRY, FAM234B, NLRC3, ADCY7, PRDX2, FGFR2, GSDMD, SYNGR1, MFNG, ARID5A, RIMBP3, TIMP1, C1orf54, STAG3, TNS3, CNPY3, ME2, SLC2A6, SYK, HLA-C, HSD17B11, SPIB, TM7SF2, RTP4, LTA4H, MDFI, SCNN1A, SCPEP1, GZMB, PCDHB11, CCDC167, INPP4B, APOBEC3C, BID, PRKCB, TGM1, ISG15, DLK2, CORO1A, CYP4F8, CD6, INHBB, CHN2, HIP1R, AXIN2, LDOC1, ARHGAP4, PMVK, PXMP2, MSMO1, ST6GAL1, CTSH, SGK1, FOXN2, TNFAIP3, HLA-DMA, PTPN6, RFX5, CARD14, SERTAD4, CTSC, RASAL1, TXNDC5, RNF43, GRAMD1C, EPB41L4B, SLFN11, BLMH, TST, FAM174A, CARD10, DOCK10, DAG1, PALM, ARHGAP30, C2CD2, EFNA4, B3GNT7, AP1S2, SLC2A1, LYPD3, TPPP, APMAP, ANGEL1, PLPP2, CNKSR1, CDC42SE2, ARPC1B, GRK6, ADGRA3, RAB32, CSGALNACT2, SLC20A1, GIMAP1, RARG, PPP1R16B, IRF7, JUP, TMEM176A, SCEL, RAB25, P2RX4, IL10RA, F2RL1, CPPED1, ID4, SPMIP6, KCNMA1, DHRS11, CIAO2A, PPP1R14C, BMF, GPC6, HLA-DOA, ACAD9, AIF1, MYO1F, FCER1G, ACP5, CDH1, SP110, EPB41L3, LPIN2, GSTM3, KRT17, ITGAL, TXLNB, RAI2, ADAM19, C1QTNF12, CNOT12, AFDN, LPIN3, RHBDL2, JMJD7, B2M, AMOTL1, BNC1, NMI, CD40LG, IFITM1, KDF1, C3, GBP1, PPP2R3C, GNS, PACC1, PHLDA2, CEP85L, PITPNM3, ELMO3, MYD88, KCTD15, DOK4, PTGER2, TNFRSF6B, SNX10, HSD17B1, SLC9A7, GRHL3, FANCE, MMP14, SECTM1, P2RY8, FOXC1, P2RY2, CD4, RABGAP1L, CLDN4, CCDC85C, CALM3, ABHD17C, ARHGDIB, GIMAP4, PTPN7, C1S, TBXAS1, TOR4A, LMNB1, SH3YL1, NLRC5, TMEM97, PLEKHH3, ISG20, ENSA, TACC3, TEP1, SMAGP, BCAT1, UBE2D1, HOXA3, EFNA1, RAB8B, KCNE3, CRABP1, PARP12, IL4I1, CDC50B, MANSC1, WNT11, ACOX2, SLC29A3, DENND2D, EPHX3, WDFY4, GMIP, NIPAL4, GHR, TLE2, HCST, ZNF671, EPHB3, LRRC1, ATP2C2, FMNL1, CSNK2A2, ARHGEF4, CD3D, ARHGEF5, AJUBA, DTX3L, RUNX3, RCSD1, ZNF101, PEX11A, REC8, RAB40C, NUAK1, ACSS3, AADACL3, SGPP2, NDC80, S1PR4, TRANK1, LAMC3, SLC1A3, PLAAT4, TMEM237, IFNAR2, HLA-E, ST8SIA4, BMP7, SCD5, DGAT2, FHOD3, DVL1, CXorf65, CANX, SULT2B1, TRAF3IP3, LTB4R, RGS19, EVL, SPACA9, BST2, LTB, ELMO1, GNAI1, LGALSL, BLM, GULP1, CKMT1A, FTL, LMO7, APOL6, HMGCS1, TBC1D10C, KIF26A, E2F3, NDRG4, SAMD4A, ZNF415, STK10, WIPF1, WNT3, IRX2, DAB2, MICAL2, TRPV2, NGEF, STOX2, HLA-DRB4, CGN, HLA-A, RILPL2, TNNC1, SDCBP, TENT5C, VAV1, SLC7A7, NOL3, SNX21, ARHGAP18, CYP27C1, ERBB3, PANK1, CERS4, COL7A1, CLMB, GLIPR2, TPP1, CYB5R2, TACC2, SELL, SP140, HAPLN3, RFTN1, JAML, PLXNB1, PDE4B, HOMER1, DISC1, CRYBG2, FZD6, TMEM125, SH3GLB2, OSCAR, LAPTM5, NUMA1, FXYD5, ADGRB1, DOK3, AIF1L, GPM6B, GSTA4, NMNAT3, CMTM7, NUP210, PLEKHO1, ARHGEF19, RAB38, ULK4, IKZF1, OVOL1, WARS1, SERPINB1, CIITA, ITGA4, CD52, GPT2, ACOT9, FMNL2, OAS3, IRF1, EPN2, OAS2, NR1H3, C3orf52, PARP9, NADK, C1orf21, CYBC1, MX1, PARD6B, MBP, FNBP1L, SPINT1, RAB33A, AACS, PLS3, CMPK2, IFIT3, EXPH5, SPTBN2, GRB7, CKLF, STK17B, SLAMF7, ZNF219, VNN2, RELT, LYN, HSPB8, DRAM1, PHGDH, MLKL, PTK6, EVI2A, KLC3, RESF1, PECR, UCN2, NLRP3, RASSF2, PRKACB, BATF, CDCA7, PIK3C2B, DQX1, PLCB2, KANK1, EMP2, TNFRSF10B, LY6G6D, CORO7, IL32, ARHGAP45, IL1RAP, GPC1, GZMA, JAG2, PCED1B, SOCS1, COL4A5, CTSZ, SELPLG, SH2D2A, UNC93B1, GPR68, NCKAP1, ACACB, LPXN, HACD4, DENND3, ITGA7, TCF7, LAP3, KCNK1, PGAP1, SMPD3, TMEM79, HCLS1, JAK3, RASGRP3, SERPINB5, CNTRL, SLA, COBLL1, LCP1, CHIT1, MVD, ATP7A, RIPK4, DOCK6, CARD8, PARP8, CARD6, TBC1D1, PGRMC1, TTYH3, CST3, TLCD3A, TAPBP, DEFB1, KRT80, HEXB, MAP3K9, RADIL, IFI6, IL2RG, PTPRF, ZNF185, KLK1, SLC25A23, RFX2, HRAS, IFI35, TANC1, LY96, PRXL2A, LAMC2, IFI27, MMP28, FLT3LG, TAP2, MAPT, KCNQ1, ELOVL4, HLA-B, LRRC8E, PLAU, PLEKHA2, TUBB8, MTURN, RAB17, FBXO6, TMEM45A, ARHGAP25, ZNF267, LGALS9, EFNB2, IL7R, NABP1, CD74, AR, VAMP5, ADGRG1, PLEKHG5, APOBEC3G, IFI44, FHL1, UBE2L6, ELOVL1, MVK, RHOV, SAMD9L, TTYH1, IGF2, CD33, NCF1, LAIR1, HOXC6, CXCR4, DPYD, SASH3, VOPP1, SRC, MPZL2, SACK1H, BTN3A2, A1BG, ANKRD44, FA2H, IFFO1, VSIG10, AHNAK, CASP1, ACSL1, RAB29, GMFG, PGRMC2, CEP170B, PTPRN2, CA13, APCDD1, ZSCAN18, RNF213, CELSR2, SEMA3F, IMPA2, ANK3, PSMB9, LAD1, UBA7, CCDC88B, CMTM3, GLA, DHCR24, TRABD2A, MALL, EPN3, NSDHL, PROM2, SKAP1, MFSD1, CTSV, ORAI2, RASAL3, LIMK1, LARGE2, RHOD, PLCXD1, HOOK2, KRT9, SIGIRR, SLC15A1, CD3G, MYO7A, TLCD1, SHMT1, ICAM3, CD37, AKR1B1, HLA-DRB1, SUSD1, IFFO2, MGAT4A, SPRR1A, SLC24A3, CD53, PTGER4, CD27, GYG1, ALDH1A1, UCP2, IGFLR1, GDPD3, GPR160, GCNT1, PHLDB3, SOD2, BOK, MAOA, ZC3HAV1L, P2RY6, LY86, ADCY6, SEPTIN6, EMILIN2, HLA-F, PRXL2B, TMSB10, LAMA5, BTBD3, PSAT1, TOM1L1, ARHGAP9, STXBP6, CXADR, KRT6C, ZFYVE21, MAN2B1, ANXA3, PPT2, ARL4C, FAM78A, MT1F, HLA-DQA1, FAM131A, BTN2A2, AMOTL2, KLK6, GSTO1, CD14, FAXDC2, HILPDA, OSBPL7, PVRIG, FBXL16, KIF17, PIP4K2A, SCML4, GABRE, LRP4, HLA-DRA, RASSF7, TMC8, STAT1, MTMR11, CD48, C16orf54, SPNS2, PPP1R3C, PTPN18, BMP2, PDE4DIP, GAS1, ITGB7, SGTB, RPS6KA1, CYFIP2, KLRG1, KRT83, INPP5D, USP54, MEI1, GPRIN2, FUCA1, TFAP2C, TNFRSF14, IGLL1, APOL1, DMTN, COL9A3, ARHGAP32, BATF3, HOXA9, CAV2, DLX5, CIMAP1B, ATM, CD40, ZEB2, NCEH1, SEMA4C, NEK6, FMNL3, ANXA6, MCTP1, CMTM4, CTNNBIP1, ZNF750, LCP2, ASS1, IFIT2, RHOH, HSPA2, FUOM, FBXO27, NHSL3, UNC5B, GPSM3, LOXL3, TMEM229B, MFAP3L, TIGAR, GASK1B, FJX1, TYMP, SLC25A19, IL17RA, PIM2, XAF1, GLUL, CHADL, TRAF5, CBLB, GLIS1, ALOX5, BASP1, NXPH4, DRD4, BCL7A, TMEM254, GJA1, ALDH3B1, OBSL1, TOR3A, FERMT1, EPS8L2, PPT1, OASL, FGR, GIT2, CD79A, PGGHG, KRT14, SH3TC1, SLC27A4, FBLN1, PPP2R3A, MEIS1, TRIM45, GAS6, CCL2, BICDL2, CKB, CSPG4, CRIP2, CASZ1, EGFR, KLF5, IFI44L, STARD3NL, SIGLEC15, FADS2, ECHDC3, NR2F6, TPK1, MARCHF3, PNPLA2, MGST1, CYBB, SCAMP5, NAGA, VSIG10L, TCIRG1, PSMB10, GRHL1, STEAP3, EEF2K, ARRB2, TMEM176B, DOCK8, SLC2A5, CLMP, WFDC3, SPIRE2, ABCA12, STAT2, OTULINL, NRARP, HLA-DPA1, LIPA, HOXA7, UNG, CAV1, TBX1, SPATA13, AP1M2, TECR, SDC1, HLA-G, APBB1IP, PAPSS2, HENMT1, CD47, SUSD3, ALOX5AP, CGAS, RTN1, DUSP14, SPTLC3, DGCR2, IL1RN, JCHAIN, NFKBIE, RASSF4, IFI16, CD83, HYKK, CYRIA, IRX4, CCDC3, RNF141, INAVA, ICAM1, AQP3, CYP27A1, RELB, BCL2L11, ZDHHC11, MPP1, AGTPBP1, CD2, SAT1, APH1B, RIN1, WNK2, SARDH, INSYN1, TACSTD2, CIDEC, HLA-DRB5, LAMB3, SLF1, PPP1R18, RGL1, NDRG2, LAMA3, SH2B3, CDH13, BAIAP2, DEGS2, GJB2, ERBB2, SMCHD1, FGD3, ATP9A, TOX2, GPC2, IGLL5, PPM1M, M6PR, TYRO3, B3GNT5, BDH1, PLEKHO2, CYBA, FCN1, FLI1, GAREM1, DNMBP, ASAP3, MET, COL4A6, FTH1, STAC3, TNNI2, F3, TBC1D9, TMEM91, HLA-DOB, RGS16, A2M, CD68, STING1, PIK3CD, FCGR2A, GPX1, PTPN21, DNAJB2, PTPRU, LYSMD2, DENND1C, RNASET2, LAT, HLA-DMB, RAB27A, TG, CYRIB, POU3F1, ENTREP1, PTPN13, NDFIP2, CALHM6, PXMP4, LLGL2, ABTB2, PDZD2, TNFAIP2, LMO1, FASN, SLC16A3, PHTF1, C1orf116, PNPLA3, PPP1R16A, SLC17A9, MICAL1, TMEM52, RGS10, RIPOR2, GALM, GBP4, NEBL, IL27RA, ARHGEF26, KLHL5, IFI30, PKP3, FGFBP1, FKBP11, ZC3HAV1, CIRSR, RNF130, PCDH1, BRI3BP, MAP3K6, GPR87, PAK1, IDE, HDAC5, MYBL1, ESRP1, CRLF1, NICOL1, MIA2, ANO9, RBP1, CTSO, ARHGEF16, TRPM2, PAQR6, GCH1, ATP8B1, NPC2, GNG10, TMEM61, ADAP2, CRB3, CAPG, PSAP, ARHGAP22, CACNB3, FBXO17, ADAM8, SIRPA, IRF8, CLEC2D, HLA-DPB1, CCDC88A, S100A14, TUBB2A, IFIH1, SYTL1, ADSS1, TNFSF10, FTHL17, PRSS8, HLA-DQB1, PIK3CG, C1R, GBP2, TBC1D31, LRATD1, KCTD1, DEGS1, PAG1, BMP2K, TMEM154, TLR2, NDST1, RAB31, SAMHD1, COBL, GM2A, SPOCK2, CTNND1, PREX1, CAMKK1, LHFPL2, PDGFA, ITGB2, KLK5, TRIM22, ARL4D, NNAT, VAC14, ICAM2, TCL1A, BIRC3, MYO9B, RDH13, JAK2, ATF7IP2, SP6, DDR1, TARP, GIMAP6, CYB5R4, PSME2, GIMAP7, GLTP, GBP3, FUT4, MMP9, ADAP1, UBD, KLHL25, EPS8L1, MAL2, TSPAN33, CSK, IGSF9, PARP14, ST8SIA1, TAGAP, IGF2BP3, DDX60L, TUFT1, CYTIP, PSMB8, PTPRC, LGALS9C, CDS1, SYNGR3, TMEM40, HLA-DRB3, TLR4, PIGZ, SRGN, AKAP7, UBE2J1, SPNS3, IRF9, ADA2, SCO2, SEL1L3, TRIM14, ABHD5, PLEKHG2, PON3, SRD5A1, ENDOD1, KCNMB4, FYB1, SMAP2, ADGRL2, ST3GAL1, ACTB, COTL1, SIPA1, LITAF, IRS1, MX2, CYB5A, CHN1, TSPAN6, CPVL, RASGRP1, AHNAK2, TAP1, DOCK11, RAB37, LRATD2, RASGRP2, AOC3, NECTIN1, IL15, MR1, TNFAIP8, HPS1, MEGF9, SLC15A3, CRAT, PLCG2, ANXA2R, PAK6, MAB21L4, FKBP5, MAPK13, RAC2, CBLN3, ACSL5, SDSL, MZB1, CD109, RUNX1, SP100, MCF2L, APOL2, DHCR7, ZDHHC9, PLAUR, EPPK1, VMA21, MANBA, PTPN3, LCK, CCDC88C, CTSB, GIMAP5, OVOL2, DOK1, ITGB4, ASIC4, PSME1, ESRP2, TGFB1, RETSAT, LGR4, PLCL2, SYTL3, PDLIM2, SPECC1, PTPRJ, DAAM1, PTGS1, ARHGAP15

Column: DataSheet5.XLS-Supplement_6_mRNAs-GeneSymbol
Caption: Click here for additional data file
Genes (1000): PLEKHO1, IFIT2, ATP7A, UBA7, ADA2, FA2H, HENMT1, CTTN, MTHFD2, FHOD3, SERPINB1, TUBA4A, SAT1, UBE2J1, AXIN2, REC8, PSMB9, MFAP3L, SP110, RNF130, ACP5, ZNRF3, TST, BCAT1, SRGN, E2F3, TNFRSF14, ISG20, OSBPL7, HSD17B1, CXADR, RGL1, IRF1, MAB21L4, HLA-F, LAMA3, NEK6, OTULINL, ECHDC2, IFITM1, PTPN7, CHADL, PLAAT4, GALM, GPRASP2, PPP2R3A, MYBL1, CYB5R2, CXorf65, APOL1, JCHAIN, FCGR2A, TRIM22, RASSF4, BID, TMEM61, ARRB2, SMCO4, SLAMF7, BMP2, TNFRSF10B, RASGRP3, TMEM254, LY96, SLC20A1, SOWAHD, COL9A3, TMC6, MALL, DENND5A, LOXL3, GRHL1, SNX8, GPRIN2, MICAL1, GLIS1, IFIH1, PSMB10, GLA, RUNX3, C3orf52, TMSB10, KLC3, MR1, ANGEL1, DNAJB2, DAB2IP, GRK6, LIMK1, IFFO1, TLCD1, CFAP70, GZMB, HLA-DMB, CIMAP1B, CALHM6, SEL1L3, MBOAT2, INPP5D, SERPINB5, PGAP2, FAXDC2, ARHGAP32, APBB1IP, P2RY6, ERBB3, PLA2G12A, HLA-DPA1, CYP27C1, PLAUR, RXRA, MAPRE1, FMNL1, DDX60L, SLC15A3, HPS1, M6PR, CARD10, KCNE3, PPP1R13B, DOK3, PRKACB, ADGRB1, TBC1D10C, BICDL2, MCUB, SCNN1A, ALPK1, PTGER2, CRLF1, PCGF5, OASL, AMOTL2, GNS, BMP7, MNMIP1, MGAT4A, SIRPA, HILPDA, CD300E, TPP1, LAPTM5, VNN2, IMPA2, MCTP1, MPST, LAIR1, LGALSL, AHDC1, ITGA4, FGFR2, EPB41L3, S1PR4, FMNL3, SLC25A10, ARHGAP9, SIGLEC15, C1QTNF12, FASN, CCL2, LAP3, SH3GLB2, RHOV, CIITA, TACSTD2, DENND1C, SCPEP1, LGALS9C, GAS1, TANC1, RASAL1, CYB561D2, PPL, PCED1B, SHMT1, ETFDH, PPP1R16B, ANK3, DISC1, UNG, RAC2, SLC6A9, OAS2, PIK3CG, MZB1, RHOG, COL4A6, KRT14, ZNF671, GIMAP2, SACK1H, HMGCS1, TRAF3IP3, SLC16A3, CNOT12, SPECC1, RNF43, HLA-DPB1, CYBB, RNF213, SNX21, UBE2D1, IFI30, CYRIB, BASP1, DAB2, PTPN18, FYB1, FDFT1, LGR4, ARHGEF5, PLEKHH3, PSMB8, ADAM10, FOXC1, PAK1, CDC42SE2, SACK1G, IFIT3, TOX2, TNFAIP3, GBP2, FMNL2, AQP3, SPI1, ATP9A, PGAP4, DDR1, CTSZ, P2RY8, LIN7B, SLC8A1, GAREM1, SLC2A6, PITPNM3, GIMAP5, DUSP14, HSD17B11, STAC3, GPC2, ERBB2, PIP4K2A, ARHGAP4, GLUL, TMEM40, CYP27A1, PLXNB1, IL2RG, GZMA, ASAP3, IL32, VPS13C, SLC25A19, OBSL1, RTP4, RHOD, ELOVL1, MTMR11, PTPRN2, FZD7, ID4, NOL3, AJUBA, WNK2, OAS3, PPM1M, JAK2, NFKBIE, CMTM3, LITAF, LYN, DENND1B, ACOT8, GCA, DENND2C, FNBP1L, ELMO1, CD52, MARVELD2, MICAL2, CST3, RADIL, TRIM45, PLEKHO2, EMILIN2, STK17B, NLRC3, IGLL1, CSK, CA13, IKZF1, FOXN2, NMI, DTX3L, LPIN3, AKR1B1, PGRMC1, MGST1, SLC6A8, BTN2A2, ASS1, HAPLN3, RAB40C, PPP1R16A, ADAP1, CYP4F8, TOR4A, BMF, CDH13, PEDS1, ADAP2, CNKSR1, PACC1, AIF1L, GASK1B, DPYD, FUCA1, CD3G, FBXO36, CD53, SYK, TFAP2C, GNG10, TJP1, PIGZ, UBE2L6, LCP1, BCL7A, LCK, C1orf21, ICAM3, DNMBP, KLRG1, HSPA2, SKAP1, RAB37, C16orf54, SYNGR1, BSPRY, GIMAP4, ACOT9, DLX5, TTYH3, ALOX5AP, GYG1, BDH1, PPT1, CD40, CD14, ITGB4, PSME2, BST2, EFNB2, TBC1D1, MYO7A, LAMB3, ABHD17C, FTL, PHLDB3, ATG7, GCNT1, RETSAT, ARHGDIB, STK10, F2RL1, TGFB1, LYPD3, MARCHF3, KLF12, PARP14, B2M, PXMP2, SMPD3, ABTB2, MPP1, TMEM176B, SAMD9L, NR2F6, ADGRL2, DHCR7, SEPTIN6, STOX2, BATF, ARHGEF26, EPS8L1, THRA, GBP4, PTPRJ, FZD6, BIRC3, ADAM8, PLEKHA1, C2CD2, MFSD1, OSCAR, YBX2, NNAT, SMAGP, DGCR2, C1orf54, TNS3, ALOX5, RUNX1, OVOL2, NCF1, PALM, NECTIN1, DOCK10, TLR4, RASSF2, CKB, SLC35F2, PVRIG, FKBP15, PPP1R13L, CYB5A, RNF208, MACROD1, TMEM154, LTB, GIT2, TRPV2, SIPA1, CORO1A, NFIB, RCSD1, CPPED1, PLEKHG2, RASAL3, CDS1, NDRG2, NR1H3, STAT2, PARP12, ANXA2R, SCO2, CD2, DOCK8, DHCR24, TOR3A, APOBEC3F, PARD6B, FBXO27, KCNMA1, MEI1, CHN2, CAV2, ULK1, CXCR4, EMP2, CDC50B, AFDN, RNASET2, TCP11L1, TCEAL2, BTBD3, ZNF462, IGFLR1, TLR2, CYBC1, LIPA, DENND2D, KLHL25, ARHGAP5, PDLIM2, PDZD2, CD27, GSDMD, SPINT1, MT2A, PARP9, WDFY4, CD33, PROM2, CGN, TARP, HEXB, UNC93B1, GPX1, CELSR2, GBP1, GM2A, WIPF1, SELPLG, ASIC4, LAD1, AP1S2, ENDOD1, PKP3, LHFPL2, PARP8, IFIT5, RARG, TECR, CEP170B, FTH1, PIK3CD, HLA-C, UPP1, PPP1R14C, CD109, SUSD2, CCM2, FUCA2, BNC1, ADCY7, PAG1, APOBEC3G, ATL2, HLA-A, SDSL, ESRP1, ADGRA3, HLA-DRB1, ZNF750, IPPK, GTF2IRD1, TYRO3, UCN2, TMC8, CCDC85C, SPTLC3, TXNDC5, BLM, MIA2, HLA-DRB4, NGEF, PRXL2C, JMJD7, CLDN4, MVP, DENND3, SP100, FGD3, CTSV, CD37, ADSS1, CTSH, SOD2, PRSS8, BMP2K, IL1RAP, EEF2K, DMTN, CD48, STAG3, MAL2, CTDSPL, USP54, MYD88, CKMT1A, CANX, CTSC, VSIG10, NXPH4, ITGB2, FAM174A, PHLDA2, PTPN3, PSAT1, ANXA3, DMD, PSAP, P3H2, TBXAS1, SLC15A1, VAV1, DRAM1, ADGRG1, MVK, PLEKHA2, PREX1, FAM78A, CCDC120, PLCB2, RGS10, TUFT1, CCDC3, FCN1, SASH3, RIN1, SPATA13, FXYD5, ZC3HAV1L, KCNJ14, COTL1, AACS, SPIB, SPACA6, STXBP6, LY86, BATF3, CTSO, LPXN, TGM1, PDE4DIP, CYFIP2, TEAD3, SYTL1, LARGE2, CD74, PTPN6, ELOVL4, PAK6, SLC1A3, HMGCR, PLCL2, GMIP, IRF7, F3, SLC7A7, CNTRL, HOXA7, INHBB, EPN2, ARHGAP15, HEBP2, MYO9B, CMTM8, LYSMD2, PRXL2A, RCBTB2, LRATD2, HLA-DOA, TRPM2, PTPN13, HCST, IDE, FCER1G, ICAM1, SLC6A6, PPP2R3C, FTHL17, ST3GAL1, ARHGAP30, ARL4C, RIMBP3, LRRC1, SLA, GCH1, TCIRG1, SPTBN2, FUT4, EFNA4, ATP8B1, MEGF9, FADS2, ACSL5, AKAP7, IGLL5, LTA4H, PLAU, ST8SIA4, HDAC5, PDE4B, TMEM79, JAK3, TMEM229B, CYBA, UBD, SCAMP5, RHOH, PGRMC2, ZNF219, GLTP, SLC25A23, GLIPR2, JUP, SPACA9, CIAO2A, DOK1, PLEKHG5, DEGS2, TEP1, TMEM237, HLA-DQA1, HLA-DOB, APOL6, FLI1, ZNF658, TYMP, PMVK, TUBB8, IRX2, RALGPS1, DEGS1, ZNF267, SYTL3, SH3TC1, RESF1, EGFR, NABP1, SARDH, IL17RA, LPIN2, ZC3HAV1, IFI16, IFFO2, NLRC5, UCP2, TAP2, PIM2, TPK1, AP1M2, CGAS, CD3D, TMEM35B, ISG15, MCF2L, CCDC167, NHSL3, EPB41L4B, ARID5A, KANK1, ACTB, NLRP3, CASZ1, MFNG, CD4, RELB, SUN1, TMEM176A, AHNAK, JAML, HLA-G, GMFG, FERMT1, ARHGEF37, BOK, FBXO6, AADACL3, RDH13, A2M, TACC3, STARD3NL, RFX5, KLK1, VOPP1, NECAP2, HLA-DRB3, TNFAIP2, PLCG2, SDCBP, PLEKHB2, SLFN11, MANSC1, SPNS2, STAT1, HOXA9, NPC2, LGALS9, P2RX4, AIF1, SLC17A9, KRT17, C1orf116, ARHGAP22, IRS1, TRIM14, LAMA5, CSNK2A2, VAMP5, SELL, CTSB, CAPG, VAC14, MYO6, EXPH5, PRKCB, TOM1L1, KCTD15, SH3YL1, C17orf107, NICOL1, CBLB, TAGAP, CPVL, PANK1, ACACA, SECTM1, EPS8L2, BMP4, SERTAD4, WARS1, RILPL2, RMND5A, ABHD5, SLC2A5, ZNF770, TCFL5, INAVA, APOBEC3C, ARHGAP18, SNX10, INSYN1, RAD51AP1, PTGER4, LDOC1, IFI35, PRXL2B, SOCS1, FHL1, ZNF101, RPS6KA1, DNAJA4, TRANK1, PKIA, CHN1, CD47, DOK4, TBC1D31, NCKAP1, STING1, RELT, MAOA, ABCA12, KIF17, DGAT2, GNAI1, HYKK, ARHGAP45, ME2, TAPBP, EPPK1, PTK6, IFNAR2, TAP1, GPSM3, LCP2, ALDH3B1, IL10RA, KCNMB4, CALM3, LAT, CNPY3, TM7SF2, MEIS1, PRDX2, SAMHD1, EVI2A, TRAF5, CYRIA, ARPC5, MMP9, SGTB, PLS3, CHIT1, PTPRF, HIP1R, HRAS, SELENOW, TUBB2A, SH2B3, FGR, TSPAN6, SAMD4A, CLMB, RABGAP1L, TMEM134, INPP5A, CKLF, ST6GAL1, CD68, TMEM45A, IKBIP, SH3D19, MAP3K9, ALDH1A1, SPOCK2, EVL, PTPN21, COBLL1, ATM, VMA21, HLA-B, SEMA3F, SH2D2A, CTNND1, ATP2C2, IL15, SGK1, SLC9A7, CCDC88B, MX2, MSN, SDC1, CD83, CASP5, CTNNBIP1, PCDH1, CMTM7, MYO1F, MAN2B1, SUSD1, KLK6, XAF1, JAG2, A1BG, GPSM1, SRC, C14orf132, KCNQ1, STEAP3, GPR87, HLA-DMA, PTPRC, RNF141, ITGAL, COL4A5, FHL2, DAG1, GABRE, MAP3K6, S100A14, ENTREP1, PXMP4, EPHB3, PPP1R18, NAGA, SP140, CASP1, ZDHHC9, CORO7, LRP11, KDF1, FBXL16, IGF2BP3, SMAP2, SLC29A3, CCDC88C, DHRS11, CYB5R4, NUP210, APOL2, DLG3, CD6, SEC24D, RAC3, CRYBG2, IRF8, CCDC88A, RLIG1, PERP, PIK3C2B, MID2, TIGAR, SP6, CMTM4, RAB32, ATL1, EPN3, NCEH1, GSTO1, GIMAP1, TACC2, GRAMD2B, IRF9, GJA1, PHTF1, ZNF395, PGAP6, KCNK1, PHGDH, RGS19, HLA-E, ARHGAP25, RAB27A, SPMIP6, CAP1, NDFIP2, CDCA7, DLK2, BTN3A2, IFI27, HOMER1, FJX1, EGFL8, MX1, MANBA, MLKL, KLK5, ACAD9, CYTIP, IL4I1, FUOM, DAAM1, HCLS1, CARD6, SLC2A1, APH1B, PON3, CCND3, RAB31, LLGL2, ARHGEF4, S100A16, TMEM125, LANCL1, ARPC1B, TNFRSF6B

Column: DataSheet7.XLS-Supplement_8_mRNAs-GeneSymbol
Caption: Click here for additional data file
Genes (1164): GJA1, RASGRP3, GPR160, PGAP2, MR1, E2F3, LRRC1, TAP1, YBX2, CTAGE4, TCIRG1, SEMA3F, RNF213, STAT2, AMOTL1, DENND2D, CYRIA, DGCR2, OAS2, CTDSPL, SNX10, PHLDA2, GIMAP1, PLEKHO1, STAT1, CMTM4, SYNGR1, CCND3, WARS1, TNFAIP2, TRPM2, BMP7, CD3D, PDGFA, GABRE, LRATD2, TMSB10, PLEKHA1, RFTN1, SLC29A3, TNS3, CMPK2, DDX60L, ICAM3, CARD6, DLK2, MFNG, BMP4, WDFY4, DVL1, CLMB, LAD1, EPS8L1, MAPK13, BIRC3, TMC8, IKBIP, SPIB, PPP1R16B, ITGB7, GTF2IRD1, ZC3HAV1, NCKAP1, SEMA4G, ANKRD44, LOXL3, ARHGAP45, CTSC, KLK5, TBC1D10C, EMP2, PCDHB11, LRATD1, RUNX1, IRF9, CCDC88B, WNK2, A2M, P2RX4, FAM131A, ARL4D, RPS6KA1, TM7SF2, CTSO, ROCK1, SLC2A1, SPNS2, GCNT1, HOOK2, NUP210, KLC3, MYO7A, MTFP1, NUMA1, ELMO1, SDC1, ME2, FASN, CD47, INPP4B, APOL2, LANCL1, OVOL2, ASIC4, LGALS9, GIMAP2, CMTM3, TUFT1, SHMT1, MTURN, PPM1M, NMI, GRK6, ZDHHC11, TXLNB, GIMAP5, ADGRB1, PHLDB3, LRRC8E, SPI1, PACC1, ANK3, COL4A5, SCPEP1, GRAMD2B, CAPG, BTN3A2, CEP85L, CTSZ, LAMC3, TST, BRME1, BMF, B3GNT5, DENND5A, FOXN2, RLIG1, FMNL1, SLC6A6, PRDX2, CLEC2D, SPINT1, INAVA, THRA, NDC80, LTA4H, PTPN7, ACOT8, TYSND1, GPC2, CD19, NECAP2, CYP4F8, PPP1R18, F2RL1, TPK1, PLEKHB2, SAMHD1, ST3GAL1, HPS1, LAMC2, LCK, GPC1, EVL, OAS3, FUOM, MNMIP1, PDE4B, HLA-DRA, IL1RAP, FBXL16, CKLF, PKP3, KCNMA1, FTHL17, CCDC120, SPTLC3, KRT17, SPOCK2, NLRP3, TRANK1, TRABD2A, MAN2B1, TEAD3, OSCAR, JAK2, TYMP, SPMIP6, GSTA4, CHN2, APOBEC3C, SMO, CD14, FJX1, AHDC1, HOXA9, CACNB3, MARCHF3, KDF1, ZNF462, NFKBIE, SAMD9L, DEGS1, CDC50B, MAL2, NEK6, TUBB2A, FLI1, GCA, ABHD17C, IFI44, DEGS2, TCFL5, TOR4A, AOPEP, PHTF1, MCUB, CCDC85C, RABGAP1L, HOXA3, MVK, ISG20, MSMO1, PTPRN2, MGAT4A, CD2, HENMT1, PSMB9, FAM174A, CNKSR1, PARP12, SPNS3, ENSA, RCBTB2, RASGRP1, HSPB8, RAB29, SLC2A5, GAREM1, RAB38, ARHGAP18, PAK6, FAM234B, KLHL25, RELT, FUCA2, IL4I1, PLCXD1, FGR, SGTB, ETFDH, TXNDC5, CD6, PTGER4, CA13, KCTD15, GIMAP6, TNFRSF14, LITAF, SEC24D, P2RY2, MACROD1, TMEM134, CCL2, CANX, LAIR1, SLC27A4, PGAP6, CXADR, EPPK1, PTPRC, HSD17B11, FNBP1L, STK10, ADA2, SLC15A1, PLEKHO2, CASZ1, SKAP1, RGS10, CTNNBIP1, LAMB3, MID2, ADGRA3, SUN1, FZD6, NDST1, PVRIG, TOX2, ARHGAP5, LTB4R, ZNF671, FBXO6, PARP14, KRT80, UBA7, PKIA, CSPG4, KANK1, KLHL5, TRPV2, MYO9B, IGFLR1, SLC15A3, SDCBP, ENTREP1, ARPC1B, DISC1, TRIM14, ZNF658, MVP, TSPAN33, IFIH1, CNOT12, TRIM22, SMCO4, PMVK, TMEM52, GMFG, OBSL1, IGLL1, CD48, ADSS1, BOK, AP1M2, KCNJ14, IRX4, APOL1, LY96, GMIP, CSGALNACT2, HIP1R, HLA-DQB1, VSIG10, GPRIN2, FGFR2, DHCR24, PIK3C2B, SPATA13, IL1RN, SH3YL1, CIAO2A, LHFPL2, PITPNM3, ATP7A, CMTM7, LAT, PTPN3, CARD10, AKR1B1, DAG1, ZNFX1, DAB2, PPP2R3A, CNPY3, TLCD1, CIRSR, RXRA, EEF2K, PARP8, SLC6A8, NT5DC2, TTYH3, PLCB2, PNPLA2, SMPD3, IL27RA, FBXO17, GZMB, FAM78A, TMEM176B, WNT6, DHRS11, HSD17B1, BID, MICAL1, SIGIRR, HLA-DRB4, PRKCB, CD27, NSDHL, OVOL1, UBE2J1, ERBB2, CCDC167, CCDC3, PRXL2B, RASAL3, ARHGEF19, CTNND1, ALDH3A2, BATF3, CD74, SEMA4C, ORAI2, LPIN2, SASH3, STK17B, RTP4, VOPP1, SARDH, JAML, CYP27A1, PTPN13, RGL1, ITGA4, SIPA1, PLPP2, UNG, ATG7, DMD, ARPC5, APCDD1, VSIG10L, DENND3, FCN1, NDRG2, GCH1, SIGLEC15, GPSM3, LGR4, SP110, HMGCS1, HCLS1, UCP2, C1QTNF12, PNPLA3, ACSL5, SDC4, SERPINB5, DOCK10, IPPK, CD40LG, LRP11, LAP3, NAGA, FMNL3, RALGPS1, SRD5A1, APOBEC3G, PLEKHH3, CASP1, RCSD1, DUSP14, HLA-DOB, CCDC88A, ITGAL, LAMA5, CDC42SE2, PIK3CG, ALDH1A1, CYB5R4, IL15, DOK4, HR, MAPRE1, CD3G, ABTB2, RHOG, JMJD7, LAMA3, EPHB6, TRAF3IP3, SLC2A6, RDH13, CRYBG2, TRAF5, TMC6, GPM6B, SNX21, GIMAP7, PLA2G12A, CORO1A, CCDC88C, NUAK1, SP6, SELENOW, APOBEC3F, PARD6B, ST6GAL1, NLRC3, HCST, SUSD3, TBC1D1, SLC20A1, PAK1, AXIN2, CD52, CHN1, SH3GLB2, EGFR, LCP1, TGFB1, GLUL, AJUBA, APH1B, GJB2, SCD5, IGLL5, BST2, TAGAP, ARRB2, CNTNAP3B, RADIL, MICAL2, LIMK1, MAB21L4, MT1F, IKZF1, LMNB1, PLCG2, TEP1, NTNG2, EPB41L3, GIT2, ST8SIA1, ZNF219, HEXB, PGRMC2, ARHGEF16, TECR, MTMR11, KIFC2, IFI27, ZNF750, IFNLR1, BMP2K, ARHGAP9, KRT6C, IFI35, ARHGEF26, GDPD3, LY86, ITGB2, TACC3, DOCK8, IFITM1, RNF130, NPC2, RASGRP2, RUNX3, PTPRJ, TNFRSF6B, CASP5, RASSF2, FHOD3, P2RY6, SGK1, SYTL1, SOD2, RAB31, ZNF185, IFI16, SLC25A10, ADAP1, BCAT1, ADGRG1, PSME1, TARP, PSMB10, ATP9A, OTULINL, TMEM154, CD37, LYN, SLC9A7, CCM2, CRABP1, HOMER1, SMAGP, ACACA, ZC3HAV1L, JAG2, PDLIM2, TPP1, CYBC1, HLA-E, MFSD1, FYB1, JUP, MX2, TLR4, KRT83, GLTP, CGAS, CKB, NGEF, S100A16, GBP2, STAC3, RILPL2, TJP1, TUBB8, S100A14, BDH1, SCNN1A, ABHD5, GRHL3, PIM2, MT2A, EPS8L2, FXYD5, PSMB8, ARHGAP4, IFI6, MIB2, SCAMP5, MPP1, XAF1, CD40, ACACB, L2HGDH, NABP1, APBB1IP, KCTD1, ELOVL4, LAPTM5, ATP8B1, BAP1, PRXL2A, RAB8B, TFAP2C, MAPKBP1, CERS4, PLAU, ASS1, UPP1, TMEM61, FANCE, HLA-C, SH2D2A, TLCD3A, CSNK2A2, SLC16A3, ELMO3, CTSB, DDR1, PXMP4, PSAT1, STARD3NL, CIMAP1B, HLA-DMA, FUCA1, SAMD4A, RIPOR2, STEAP3, CD109, IL17RA, RIN1, ZNF395, NR2F6, TMEM125, GLIPR2, PSME2, UNC93B1, PLEKHA2, GNG10, DPYD, CPPED1, SELPLG, TBC1D31, ARID5A, DOK1, SIRPA, GPR87, LYNX1, RGS19, IDE, RASSF4, MX1, PAQR6, C1orf21, CALHM6, DAAM1, ST8SIA4, PGAP4, DENND1B, AMOTL2, EGFL8, AIF1, DNMBP, SLC6A9, IFIT5, MEI1, GYG1, SRC, STXBP6, CYB5A, CD4, PAG1, FDFT1, LPIN3, SH2B3, NMNAT3, SH3TC1, KLK1, PARP9, NHSL3, PRSS8, STAG3, KCNMB4, RNF43, MLKL, JCHAIN, P2RY8, CDCA7, BMP2, ATP2C2, FHL2, DTX3L, BCL2L11, C3orf52, IRF7, DENND1C, CKMT1A, SULT2B1, SACK1G, IRF1, HLA-DPB1, TUBA4A, UCN2, NXPH4, TBXAS1, CNTRL, USP54, MMAB, PLAAT4, CDH1, ARHGAP15, IFFO2, CDS1, IFI30, DMTN, HLA-DOA, CSK, SUSD2, EXPH5, SACK1H, KRT14, TACSTD2, ZNF267, ACP5, HLA-DRB1, SCML4, HMGCR, VPS13C, GBP1, BSPRY, MAP3K9, AADACL3, VAV1, NR1H3, STAMBPL1, DNAJA4, BATF, ICAM2, RAB27A, TYRO3, KLRG1, FKBP15, ASAP3, CRIP2, CELF2, GLA, PLS3, RESF1, VAC14, ALDH3B1, PTGS1, POU3F1, RETSAT, GM2A, CYFIP2, GPX1, DHCR7, PDZD2, SLC17A9, ZFYVE21, TAP2, MEGF9, MYD88, GRB7, COBLL1, PPP1R16A, AHNAK, PTPN18, ARHGEF37, PREX1, PLEKHG5, RARG, C1orf116, CD33, HLA-G, PLEKHG2, SLC25A23, TBC1D9, RHOV, RNF141, BTN2A2, FCER1G, MMP28, RIPK4, FCGR2A, PPP1R13L, GSDMD, PRXL2C, RAB40C, GIMAP4, F3, UBD, CST3, RAB33A, ZEB2, EPN2, TGM1, EFNA4, SLC35F2, TACC2, LLGL2, ALOX5AP, NLRC5, IL2RG, IFITM3, IMPA2, LMO1, EVI2A, PANK1, FBXO27, PDE4DIP, NICOL1, ANXA2R, TOR3A, FKBP11, CHIT1, CCND1, SNX8, HAPLN3, CELSR1, SLAMF7, SPTBN2, AKAP7, LYPD3, ZNF793, SEL1L3, PSAP, TMEM35B, RFX5, ACTB, PLCL2, MPST, MAP3K6, SECTM1, IGSF9, MSN, TLR2, IL32, TAPBP, PLXNB1, FMNL2, ARHGAP25, GBP3, GNAI1, PCDH1, EFNB2, EPHX3, ELOVL1, MYO6, ANGEL1, SELL, HLA-DMB, CYBB, SLC7A7, SRRM3, AACS, ZDHHC9, MARVELD2, CAP1, OSBPL7, DRD4, ARHGEF5, EPHB3, SRGN, AIF1L, AFDN, TMEM237, TRIM45, ADAM8, MTHFD2, TMEM254, ADCY6, LTB, RASAL1, SERTAD4, GALM, ELOVL6, ARHGDIB, TNFRSF10B, SPECC1, RTN1, LGALSL, CDH13, ERBB3, CYB5R2, PECR, TMEM79, IRF8, MBOAT2, DENND2C, CIITA, PTPRF, CTSV, HOXC6, ACOT9, SOWAHD, TMEM40, COL9A3, B2M, ATL2, RHOH, OASL, CGN, LIPA, MEIS1, CALM3, S1PR4, HLA-F, VNN2, UBE2D1, PROM2, ACAD9, PPT1, GPSM1, PCGF5, ARHGAP32, PCED1B, SLFN11, ARHGEF4, HLA-DRB5, WNT3, STING1, C3, KCNE3, FERMT1, CD68, AHNAK2, AQP3, TMEM45A, PPT2, CYTIP, FTL, CHADL, SCO2, PGRMC1, NECTIN1, ADCY7, SDSL, HLA-A, TIMP1, SYNGR3, DHX58, PLAUR, ZSCAN18, IGF2BP3, SLA, CRLF1, CYB561D2, HLA-DRB3, LCP2, BCL7A, PTGER2, BASP1, IFNAR2, TUBB4B, PXMP2, MYO1F, ENDOD1, DOK3, ABL2, HDAC5, IFI44L, CD83, SYK, ANXA6, BTBD3, LYSMD2, SLC25A19, PIK3CD, UBE2L6, RAB37, M6PR, CFAP70, RGS16, NAAA, TANC1, ATL1, ICAM1, PHGDH, SUSD1, TNFAIP3, ID4, CARD8, CTTN, ITGB4, TOM1L1, TCL1A, STAP2, CORO7, EMILIN2, AGTPBP1, GPR68, MANBA, ATM, RASSF7, SOCS1, CEP170B, KCNK1, PEDS1, KIF17, ARHGAP22, ADAM10, GBP4, RAB32, CBLB, DRAM1, GZMA, GSTO1, PGAP1, EPN3, C16orf54, SLC1A3, A1BG, HILPDA, MCF2L, GASK1B, VAMP5, MYBL1, CAV2, PTK6, FTH1, INPP5D, IFIT3, HEBP2, CLDN4, CYBA, HLA-B, IFFO1, CXorf65, MALL, FUT4, PPP1R13B, C2CD2, H2AC6, FOXC1, MVD, SEPTIN6, PTPN6, FGD3, MCTP1, SMAP2, NRARP, GNS, MIA2, CD53, REC8, COTL1, LMO7, HS3ST3B1, HLA-DPA1, ESRP2, IFIT2, CTSH, SLF1, SERPINB1, SLC2A14, GLIS1, CELSR2, C14orf132, SP100, APOL6, GRAMD1C, HRAS, PTPN21, CYP27C1, NOL3, RHOD, DAB2IP, ZNRF3, FZD7, ANO9, ISG15, PPP2R3C, DOCK6, SYTL3, NCEH1, PRKACB, NDFIP2, RAB25, BICDL2, PPP1R14C, LPXN, COL4A6, SAT1, CYRIB, ARHGAP30, ZNF101, RNASET2, TBX1, EFNA1, RIMBP3, RAD51AP1, MZB1, ZNF770, GATA3, PPL, CARD14, JAK3, C1S, LCE1A, HSPA2, SP140, NCF1, PEX11A, SPACA6, TCP11L1, COL7A1, STOX2, RELB, LGALS9C, BAIAP2, PTPRU, SPACA9, DNAJB2, AP1S2, EFR3B, DOCK11, RAC2, C1orf54, IL15RA, IL10RA, MANSC1, VMA21, HLA-DQA1, MMP9, PIP4K2A, TMEM229B, GRHL1, IL7R, HOXA5, FKBP5, WIPF1, LARGE2, CPVL, ADAP2, KLF12, KCNQ1, CXCR4, SLC8A1, DLX5, ARL4C, GAS1, BLM, MFAP3L, BNC1, TMEM176A

Column: DataSheet3.XLS-Supplement_4_mRNAs-GeneSymbol
Caption: + BL + LL + R1 + R2 vs. CC, 1580 mRNAs (756up-regulated and 82**4**)  Click here for additional data file
Genes (33): SAT1, SDCBP, FKBP15, LIPA, AKR1B1, GLA, FCGR2A, MPP1, CTSB, P2RX4, SOWAHD, GNG10, NPC2, PSAP, LTA4H, A2M, TBXAS1, TLR4, FTL, CALM3, GPX1, MFSD1, ATG7, BMF, ALDH1A1, FUCA1, ADAP2, CD40LG, TPP1, SUSD1, KCNQ1, RNF130, TTYH3
